Paper: PMC11874566
Gene lists read by software from the paper's tables and supplementary files (Rummagene). Names were converted to human gene symbols, whatever the organism studied; row order is not kept.

Column: mmc1.pdf-1-CD11c; mmc2.pdf-7-CD11c
Genes (17): CD84 CD14 KLRK1 MRC1 IL7R CCR7 LAIR1 CD19 FUT4 NCAM1 KLRC1 CD274 CD4 CD28 PTPRC PDCD1 FCGR1A
